Paper: PMC4596749
Gene lists read by software from the paper's tables and supplementary files (Rummagene). Names were converted to human gene symbols, whatever the organism studied; row order is not kept.

Column: v1.xml-Table_2-Genesymbol
Genes (34): APBA1 BIRC3 CCL2 CCL5 CEBPB CHI3L1 CISH CXCL10 CXCL8 ELK1 FOS ICAM1 IL1B IL6 IRF1 JAK3 JUN LIF MAFF MAP2K1 MAPK3 MCL1 MMP2 MMP9 MYC PTGS2 SERPING1 SHC1 SOCS3 SRF STAT3 TIMP1 VEGFA VIM
